Paper: PMC8417385
Gene lists read by software from the paper's tables and supplementary files (Rummagene). Names were converted to human gene symbols, whatever the organism studied; row order is not kept.

Column: fgene-12-639642.nxml--Genes
Caption: NOX4, RXRA, BIRC5, LTBP3, ENG, B2M, IL6ST, RBP7, TNFRSF11B, TNFRSF10D, and EDN3 was established (**Table 2**)  Model information about IRGsTUBB3HSP90AB1SH3BP2PSMD2KIAA0368PLXNB3LEAP2NOX4RXRABIRC5LTBP3ENGB2MIL6STRBP7TNFRSF11BTNFRSF10DEDN3
Genes (18): B2M BIRC5 ECPAS EDN3 ENG HSP90AB1 IL6ST LEAP2 LTBP3 NOX4 PLXNB3 PSMD2 RBP7 RXRA SH3BP2 TNFRSF10D TNFRSF11B TUBB3

Column: Table_2.xlsx-Table_S2_exp_259_immunegene_geo-Unnamed_0; Table_1.xlsx-Table_S1_exp_259_immunegene_tcg-Unnamed_0
Caption: construct the WGCNA network and a hierarchical clustering tree to visualize the network (Figure **2**)  Click here for additional data file
Genes (258): ABCC4 ACVR1B ADA2 ADM ADRB1 ADRM1 AKT1 ANGPT1 ANGPTL2 APLNR APOBEC3C APOBEC3F APOBEC3G AREG B2M BIRC5 BLNK BMP8A BMPR1B BMPR2 BPHL BRAF BST2 C3AR1 C5AR1 CALCRL CCK CCL2 CCL4 CCN1 CCN2 CD1D CD320 CD40 CD81 CDC42 CDK4 CHGB CIITA CLDN4 CLEC11A CMTM6 CSK CSPG5 CTF1 CTSB CX3CL1 CX3CR1 CXCL14 CXCL16 CXCL2 DAXX DEFB1 DUOX1 ECPAS EDN1 EDN3 ELAVL1 ELN ENG ERAP2 ESM1 ESR1 ESRRA ESRRG F2R FCGRT FGF1 FGF10 FGF14 FGF7 FGF9 FLT1 FOS GBP2 GCG GHRL GIPR GNRH1 GPI GRB2 HBEGF HLA-B HLA-C HLA-DOA HLA-E HLA-G HSP90AB1 HSPA5 IFNAR2 IFNGR2 IGF1 IKBKB IL10RB IL1A IL1B IL4R IL6 IL6R IL6ST INHBA IRF1 IRF5 ISG20 JAG2 JAK2 JUND KDR KITLG KL LEAP2 LGMN LGR6 LIMS1 LRP1 LTBP1 LTBP2 LTBP3 MAP2K2 MASP1 MASP2 MDK MET MIF MR1 MSR1 NAMPT NDRG1 NFAT5 NFKBIA NFKBIB NFKBIZ NFYC NOX4 NR2F6 NR3C1 NR4A1 NR4A2 NR4A3 NRG1 NRG2 NRP2 ORM1 OSMR PAK1 PAK3 PAK4 PDGFA PDGFB PDGFC PDGFD PDGFRB PDIA3 PDK1 PENK PGR PI15 PIK3CB PIK3R1 PIK3R2 PIK3R5 PLAU PLCG2 PLSCR1 PLXNA1 PLXNB3 PLXNC1 PLXND1 PPP3CC PPP4C PRDX1 PRDX2 PRKCA PRKCB PROK1 PSMB8 PSMC1 PSMC3 PSMC4 PSMD11 PSMD2 PSMD8 PSME1 PSME3 PTGDS PTGER2 PTGER4 PTGFR PTPN11 RABEP2 RAC1 RAF1 RARA RARG RASGRP1 RASGRP3 RBP1 RBP7 RELA RFXANK RHOA ROBO1 RORA RORC RXRA S100A11 S100A16 S100A2 S100A6 S1PR1 S1PR2 SDC1 SDC3 SEMA3D SEMA3E SEMA3G SEMA4B SEMA4C SFTPD SH3BP2 SHC1 SLC22A17 SOCS3 SOD1 STC1 STING1 TANK TAPBP TCF7L2 TEK TGFB2 TGFBR2 TGFBR3 THBS1 THRA TIE1 TMSB10 TMSB4Y TNC TNFAIP3 TNFRSF10A TNFRSF10D TNFRSF11B TNFRSF1A TNFRSF25 TOR2A TRIM22 TRIM27 TRPC4AP TUBB3 UBXN1 VAV2 VAV3 VEGFC VIM WFDC2 WNT5A ZYX

Column: Table_3.xlsx-Table_S3_res_filter_IRG_tcga-Genes
Caption: TCGA data set. A total of 35 IRGs were associated with prostate cancer prognosis (**Supplementary Table 3**)  Click here for additional data file
Genes (35): B2M BIRC5 BMP8A CCK CSPG5 ECPAS EDN3 ENG ESM1 ESRRG HSP90AB1 IKBKB IL6ST INHBA IRF5 LEAP2 LGR6 LTBP3 MSR1 NOX4 NRG2 PLXNA1 PLXNB3 PLXND1 PPP3CC PROK1 PSMD2 RBP7 RXRA SH3BP2 SLC22A17 TNFRSF10D TNFRSF11B TUBB3 VAV2
